Paper: PMC4600412
Source: Rummagene, which extracts columns of genes from supplementary tables. Genes are given as human symbols even where the study used another organism, and not in the table's order.

Column: v1.xml-Table_1-Residue
Genes (11): KRT14, KRT27, KRT23, KRT9, KRT18, KRT79, KRT36, KRT16, KRT20, CD1D, KRT4
